Paper: PMC11576467 (part 1 of 3)
Gene lists read by software from the paper's tables and supplementary files (Rummagene). Names were converted to human gene symbols, whatever the organism studied; row order is not kept.

Column: DataSheet1.xlsx-Table_S2-Table_S2_List_of_all_PSORS-interacting_genes_as_identified_from_the_PICKLE_3_0_and_the_Innate_DB_meta-databases
Genes (1365): SHC1, EWSR1, GCN1, RPL23, RBFOX1, RECQL5, DYNLL2, MPG, TRAF6, KIR2DL3, DDB1, HGS, CAMK2A, IKBKB, UCHL5, RAB40B, IVL, MEX3B, TIMM50, CRCT1, UBE2L6, ALPI, SYVN1, FANCI, CARD14, PHF1, HDAC4, UGGT1, BECN1, CCND1, UBE2Q2, NKRF, HSP90B1, GUCD1, KRTAP9-3, TERF1, CAD, E2F4, RBBP8, DBT, SPPL2A, LENG8, ZMYM5, HDAC5, GLI1, KLHL38, CEBPA, GMNN, RPS3, IMPDH2, MAPK1, GHR, PKN1, EEF1A2, RARG, NR4A1, PPP2R3B, MIB2, ATP4A, PDLIM5, CHD7, NTAQ1, LCE4A, NLRP12, MAD2L1BP, FIS1, FAM9B, PLEKHG4, BBS7, LCE1A, JUNB, ARID5A, ACTG1, EMC2, SUGT1, C8orf33, GOT2, TXN2, HSF1, MRPL28, GABARAPL1, NFKB2, RANBP9, CD247, LCE3A, CDH1, YWHAQ, GEMIN2, SNIP1, MESD, NFE2L2, SSR4, BLNK, YY1, TNFRSF13C, GNG13, TNIP2, ARHGEF12, ZNF420, XRCC6, PDLIM7, SMPD3, MAGOHB, NR2E1, FANCD2, KRAS, SLC12A8, MAP3K3, IGF1R, KRTAP12-1, IKBIP, KDM6A, TUBB4A, GFAP, RPP14, ZC4H2, CHRM3, KAT5, NAPSA, CLIP3, NREP, SIRPA, KRTAP5-2, SPRR3, NCF1, TNRC6B, RGS14, IFT54, C10orf67, KCTD12, TRAIP, PDGFRB, ACTL6A, CALM1, NFKB1, SQSTM1, SLC16A3, KLF1, MAP1LC3C, AK5, MIB1, PMS2, ETHE1, TMEM65, KRTAP12-2, CSK, SLC25A4, RARA, KPNB1, GIPC2, TSR2, UBE2L3, CDIPT, PDPK1, MON2, SPRY3, BBS10, MAD2L2, RBL1, IL4, U2AF2, GOLT1A, BRCA1, LITAF, BIRC3, MYLK2, CRACR2B, HMMR, TRAF4, H2AX, TRAF1, CEPT1, TRIP6, BICRAL, LENG1, ZNF207, KRTAP2-3, LCE3B, BCL7A, LCE3C, IL17RB, CEBPB, NOTCH1, TBX5, SERPINA3, CBLB, TGM1, CAV1, TANK, TP53BP1, RAD50, HSPA8, MYEF2, TP63, NEDD4, KRTAP4-11, CENPV, PTEN, TPM1, PIBF1, PRMT5, TCF4, NGFR, RNF123, CDK19, UBE2A, NCOR1, AP1S3, RB1, NR3C1, SFPQ, REL, MAPRE1, C11orf58, CDH8, SMARCC2, TRIM46, RPS27L, MAPK8IP2, NUCKS1, GAPDH, TMEM140, SKIL, DGKD, USP4, PLS3, CD40, TTC39A, RAD17, HIRA, PTPDC1, XIAP, CDK9, TRAF7, JAK2, FBXW11, UBE2K, LSM8, ZKSCAN4, CHEK1, RETREG1, SPTAN1, MAPK3, EFEMP1, LCE2B, CDK2AP2, H3C14, NECTIN2, CTNNB1, MAD2L1, CDKN2A, SLC25A1, BRIP1, AQP1, ATM, PSMD11, ADAMTSL4, WTAP, KRTAP9-2, F2RL1, ETS1, AHR, POLR2A, TNFSF9, LMNB1, CBR1, G3BP2, PIK3R1, RIPK1, LGALS3, RNF7, EED, IL23R, FOSL1, CASP4, HDAC2, STRA6, SELENOF, LCE3E, MXD3, CD47, FAM209A, COPB2, SMARCD3, SETD7, ENTR1, TNFAIP3, HOOK1, SPRY1, HSPB8, IPO8, YWHAG, EVI2A, CNOT2, MSH2, TMEM14B, PCBP1, PRPS1, IL2, SULT1E1, ST7, TNFRSF1A, TAP1, SPG21, BRD7, STAT1, YAP1, SMURF1, MCM3, ZNF677, YWHAZ, CYLD, SSBP2, SLC25A11, NEUROD1, CHIC2, SPATA2, MAGEB18, GOLGA2, BMX, MAGEA6, ELF1, EHHADH, ACD, TP53BP2, LYL1, DCLRE1B, CALM3, TRIP4, AIFM1, NOD1, COIL, IL21, CD14, PTPRZ1, BMI1, CTNNA1, MYD88, GH1, HSPB1, KRTAP2-4, HMGA1, HLA-C, TUBA3C, CCDC57, UBE2V1, MYC, PBRM1, DDIT4L, FAM221B, WDHD1, SMAD5, PNKP, STAT6, MACO1, CHD4, HTN3, MCC, HAP1, PRMT1, ZNF77, TRIM47, CDC42, ATP2A2, CBX5, SLC15A4, TRIM8, GRB2, NLRP1, ALDH2, DPF2, MDC1, PDCD11, CARM1, HDDC3, CREBBP, STX3, PRKN, NFKBIA, ASF1A, ATG5, IRF3, CCNG1, RIGI, FTO, KRTAP9-8, ATP2A1, TMEM11, LCE5A, MED6, PPIP5K1, MRPL20, BRWD1, IGSF21, SSBP4, SPATA1, PPP2R1A, MRTFA, TRIM54, NME7, MEOX2, SS18, DCAF7, CRBN, GSTM3, CDH13, CNOT7, MAGEH1, PRPF31, KRTAP21-2, ELOA, POU4F2, DOCK7, TNFRSF1B, KRTAP9-4, AP3M1, MAPK6, TSC1, DDOST, PFKP, NONO, UNC5CL, PLA2G10, TNS4, SMARCB1, STK16, PSMA2, PAEP, BAG3, ANKRD46, KRTAP17-1, TAX1BP1, TXLNA, PRKACA, TRIM41, RUNX3, PRR16, KRTAP10-7, PPME1, CSMD2, DPPA4, MED17, MAGEA3, VASN, VHL, COMMD1, A2M, UBL4B, RGS17, RIPK3, IL17RC, HLA-B, MAGEA1, CTAG2, SRSF1, KRTAP4-1, CD53, MYH10, CIITA, MEN1, BCL3, BTRC, PSME3, RIMBP3, CHRM5, MAP1LC3A, AR, DDB2, LDOC1, IPO7, NR1H2, KRT18, MAD1L1, KRTAP12-3, SETDB1, LMO3, STING1, GRN, DPF3, TACSTD2, HACD3, KRTAP3-3, IRGM, FAM161A, XPO5, ARRB1, ANKHD1, BCL7B, VWC2, MORN3, ZBTB25, CATSPER1, CHFR, TAF9, EVPL, CLP1, ARID1B, KRTAP4-2, IL2RG, CCDC121, BRCA2, VKORC1, ATRX, CMIP, RPS16, TXN, PALS2, CDH2, GPR37, TAP2, TOP2A, TNIP3, DCLRE1C, SKP2, PSMA4, DAPK1, PRRG4, RIPK2, TAF15, CALM2, NCOA6, USP2, PLSCR1, S100A9, GID8, TOPBP1, HOXA1, CLK1, HDAC3, ACTC1, TRIM50, SH3KBP1, SLC25A6, GTF2B, FBXO7, NCOA1, BCCIP, GMPS, EPPK1, TM7SF2, KLF4, LCE1B, NDC80, SMARCA2, TRIM42, APLP2, CHEK2, SPTA1, PPL, VCAM1, UBE2W, DVL3, SEPHS1, RELA, HTT, TNFRSF9, LORICRIN, CDYL, CLIC3, RINT1, OPRM1, KRTAP10-6, STRN4, MYOG, USP20, DVL1, ACKR5, CSNK1E, VDR, GLP1R, KLK5, IL13, SIRT2, MARF1, ZMAT2, RCN2, KRTAP6-1, HSPA4, CYP21A2, PTPN22, HOMER3, ABCC2, KIFC3, COMMD3-BMI1, PPP2R5E, EZR, KRTAP19-5, CALCOCO2, ANAPC11, TRPM4, KRTAP10-1, IL17A, CFLAR, CNOT12, SRF, FLG, JAKMIP1, CREB1, MAPK10, SMARCAD1, ZNHIT1, BLTP1, CDC25A, C1QBP, HLA-A, PARP1, TUFM, RPL38, E2F6, RXRA, CDK1, B2M, DDAH1, MDM2, KRTAP3-1, RING1, RNF38, DISC1, BBS4, UBL5, RPL5, NTN4, UBQLN1, DENND2D, TNIP1, CANX, NIFK, PRDM6, MT1B, IFNLR1, SELPLG, PHB1, DDX1, XPNPEP3, MAK, PPIA, ZNF655, PPP1R13L, TFAP2A, TAB2, LCE1D, KRT1, SUMO2, ADRB2, OPTN, LURAP1L, NUDT21, TTF2, RAD18, CCNE1, RNF31, KRTAP6-2, MSMO1, ZNG1B, AURKA, UBN1, WWC1, KRT15, TRIM27, E2F1, CALR, FAM168A, ATG16L1, DPF1, CCDC102B, IRF8, SRPK2, CD44, TRIM55, LCE1C, OTX1, SPRED2, CBL, H2BC21, IFNL1, AGR2, PLSCR3, MAP3K8, CDC37, HNRNPD, THOC3, ZHX2, NCOA3, VOPP1, CREB5, TNF, UGDH, IFNA1, IFNL2, IKBKG, OAZ3, CDH3, MCM8, RABAC1, ZBTB9, KRTAP10-3, CPNE6, SERPINB3, MCPH1, SPATA4, UBE2D4, PIAS2, AURKB, ABHD17A, ATP6V1H, PSMA6, MSH6, PELI1, PCDHA4, TUBA3D, AAGAB, SLC2A4, CNOT4, CDIP1, CGB5, OS9, USP7, CSTA, BCL10, CTSD, CTXN3, PRKCD, DNAJA3, SIN3B, CEP350, TAPBP, ATF3, GDF9, NFKBIZ, IRS4, VIM, SCML2, ZEB1, MTNR1B, SMCP, ACTB, AZIN2, SMARCD2, KRTAP12-4, BRD9, ATF6B, GALNT2, CD33, TCEANC2, RUVBL2, HSD17B14, BBS2, BRMS1, KLF5, CDC20, FBLN1, APP, MRE11, WFS1, RSF1, UBE2O, TDP2, SPI1, TBK1, TCF7L2, GOLGB1, PSMB1, CT55, KRTAP10-8, PPARG, ATP5PF, DDX46, UBE2U, JUP, ZAP70, TRAF3, HSD17B10, HAX1, RPS18, SPTBN1, MED31, NEUROG2, TSG101, ATXN1, STK11, CFAP53, FUCA2, PTPMT1, TWIST1, FHL3, MCRS1, OIT3, DAZAP2, PPP1R12C, LCE2A, AKR1B1, NPSR1, CCDC150, H3C1, NFKBIE, CNOT11, PSMA1, PLAC8, SCYL1, NUTF2, NOTCH2NLA, RPL13A, S100B, PRKDC, GRB14, ABL1, PLD3, HDAC6, MAPK14, TMEM86B, BBS12, LILRB1, CSNK1A1L, RIF1, RNF114, BDNF, PPP4C, NLRP2, PPP1CA, FZR1, SLC16A13, RECQL4, PTPN6, DYNLL1, PSMC5, RUNX1, TRAF2, CIB1, HNRNPU, KRTAP10-9, CLU, FXR1, TPM3, CACNA1C, ZMIZ2, NACA, HNRNPC, TNRC6A, MBD3, ARID2, SPHK1, OTULIN, ERH, REST, BCL7C, MOB1B, INCA1, C3orf52, COPB1, RBPJ, XPOT, SARS1, ATP5F1A, PSMB4, FANCA, RNF169, NLRC4, HSPA1L, TERF2IP, RALBP1, WAS, LMO2, UBE2D3, FERMT2, ALPP, BIRC2, ANXA4, PHGDH, PLSCR4, MPHOSPH6, PTGDR, MDFI, ZFP36, PCM1, CYSRT1, KRTAP1-5, TOPORS, BCL6, MDM4, KRTAP5-4, GLUL, KRTAP10-11, ASH2L, FBXO25, CCT5, CSNK1D, SLC16A1, CTPS1, UBE2D1, TSPAN4, FMR1, CDK2, TNRC6C, KIR2DL1, DCTN1, MYO6, MMP14, YBX1, RBBP4, ADAM17, ZNF835, INTS15, GPANK1, GTF2H1, DNMT3L, ZNF512B, GIT2, TCEANC, IGFBP6, FLNA, YIF1A, CGB3, AQP6, RCOR1, KRT31, AKT1, CHUK, C1orf52, PLK4, MAVS, DNAJA1, DCTN2, ITCH, NCK1, PPP2R1B, KRTAP4-5, NDUFB7, TRAF3IP2, PSTPIP1, SF1, ELAVL1, CSE1L, SHC3, BCL11B, MORF4L1, TRIM63, TNFRSF14, KRTAP4-12, UBE2E3, MAP1LC3B, SPRR2G, SPRY2, UBE2Z, CCDC125, IKZF1, HMOX1, ADH6, FHL1, COPS5, TUBA1A, SP110, KRTAP5-11, NFKBIB, TNFSF11, MT1M, INVS, TCP1, POT1, HMGA2, PML, KRTAP5-9, IL13RA1, NR4A2, HMGB1, GSC2, ECSIT, HEATR6, SLC15A3, LZTS2, KPNA2, NXF1, ODF1, MBTPS1, UBE2H, UBE2V2, MLKL, PABPN1, HMGB2, IFNGR1, HPCA, EGLN1, CBFB, SMAD7, PCSK5, KRTAP1-1, ATAD3A, EZH2, RBM48, ASPH, SOX2, CABIN1, PIN1, TRIP13, RNF11, CD209, TUBG1, PIK3C3, SDC4, MCM10, LZTS1, TPM4, ITGB3BP, CCDC112, CFAP161, CRK, RELB, MYH9, NOX4, FYN, SSBP3, LCE2D, GABARAPL2, ULK1, IL2RB, DDIT3, BTBD2, LCE1E, GSK3B, LMNA, CSF1R, ZNF648, DDX5, SIN3A, TLE1, RBL2, UBC, BYSL, OLFM4, METTL23, XRCC2, TEAD4, TRIM28, RHPN2, PRDX5, GSTM4, RNF139, MMP1, SLC1A5, VPS4A, LCK, FUS, HIF1AN, MLH1, S100A8, BSG, PCNA, IL36RN, SLC16A4, PAXIP1, RNF213, CATSPERT, SYT6, SIAH1, ANXA2, CEP131, SHARPIN, CAPZB, BATF2, TSC22D3, BANP, KDM5C, SLC25A3, C1orf94, KAZN, CFI, SOX4, CGB8, SMARCC1, NCOR2, TNFRSF4, CDKN1A, TRIM29, LRR1, NTRK1, IRF9, ERBB2, CDX2, RNF150, STAT3, FOS, KRT34, BRD2, TMEM242, HSPA9, VWC2L, UBE2I, CD8A, MSN, STAT2, UEVLD, DGKA, FBXW7, ESR1, MYOCD, ADD1, IL34, MYCN, LCE1F, SRC, IRF2, SP1, SLC39A7, NUFIP2, WDR5, ZNF471, PAX7, KRTAP4-4, SIRT6, PELP1, LTA4H, SHTN1, LCN2, ADNP, GPR35, IL13RA2, VCP, ERCC6, GBF1, IL4R, TERF2, MTNR1A, KIF1B, CSNK2A1, HSPA6, ERBIN, PAFAH1B3, UBE2E2, IRAK4, DTX2, PTPN1, CCR4, PIK3CD, BBS1, NPM1, TCEA2, H3-4, FOXK2, EFEMP2, OGT, AIRIM, CLVS2, NOD2, SMAD3, PLK1, CRMP1, SEL1L, SYK, SMARCD1, SH2B2, MORF4L2, CHMP4B, PMS1, DLG4, TUBB, CHMP5, NID2, DUT, PARP2, CLTC, GADD45A, PPP1R27, EPB41L3, HSPA5, CASP1, ANKRD17, RPSA, SUV39H1, SLC8A1, INTS3, NFRKB, CFP, OPRL1, TRADD, KRTAP1-3, HDAC1, TYRO3, MCM9, FBXO22, SUFU, IRF1, PRKCA, DNAJC30, VPS33B, TRAF5, UBQLN4, SMARCE1, IKBKE, TCAP, CYP4F22, ZMYND8, CTCF, PAX6, KRTAP5-7, KIR2DS4, XPO1, EIF3F, BLM, PTN, CDK8, MALT1, BAG5, SMAD2, EIF3L, ZBED8, RGS20, MKKS, EFNA3, IL23A, CUL1, ADIPOQ, PGLYRP3, PBX1, KRT40, WASHC2C, KRTAP19-3, ATP1A1, GANAB, RFC1, LCE2C, PRKAG1, PHF10, EFHC1, CEP72, KRTAP3-2, NAT16, TERT, PLEKHM1, TP53, PSMD6, NUDC, SLC1A3, PLCG1, ARRB2, C3, SMAD1, EP300, RBCK1, MAP3K1, UNK, CCN3, ACTA1, NEFL, RACK1, SS18L1, PTPA, IL17RA, SERPINB9, CHRD, CEP192, TTC19, FLI1, IL16, KRTAP19-7, C1D, BARD1, KRTAP10-10, BICRA, DSP, KDM1A, NCF2, ARID1A, UBE2E1, PSMD10, ERG28, BRICD5, TRPA1, TMSB4X, TRIM52, RNF126, SEC61A1, TUBB2B, ANKRD11, KRTAP5-3, ELF3, USF1, CDC23, HIF1A, LELP1, HDAC9, PLAAT4, APBB2, EGFR, SLC25A5, TULP3, RNF4, KIAA0513, LCE3D, STAT5A, COPS6, INTS4, IL21R, S100A10, ANXA3, MTPN, RPS6KA5, IL2RA, NF1, EGLN2, TRIM37, SOCS3, PPARGC1A, CIDEB, STK32A, H4C6, TBC1D22B, MAP3K7, SARAF, WFDC1, CD2AP, XAF1, HIVEP3, KRTAP8-1, SKAP2, TCF7, RASSF1, XAGE3, DZIP3, DST, RNF8, RPS27, PCBD1, CCL13, CTNND1, TNPO2, PRNP, CSNK1A1, SERP1, BCR, NBN, RAD51, RPS14, TACC3, NDUFA13, CASP8, CYP24A1, PLSCR2, BAG2, NCSTN, ING1, KRTAP5-6, UBB, HSP90AA1, KPRP, PPIL2, KRTAP11-1, ACAT1, GATA1, LTA, CNOT6L, ARHGAP17, SMURF2, HSF4, ANGPTL4, WBP11, TGFB1, SMARCA4, C14orf119, MCM6, BBS9, AP1M1, CFH, MYOD1, UBE2D2, UBE2S, MOB3C

Column: DataSheet1.xlsx-Table_S2-Unnamed_1
Genes (1364): CDC23, NID2, OIT3, TNFRSF1A, BBS4, IFNGR1, IL4, YWHAQ, CD2AP, H4C6, MAD1L1, TANK, CDIPT, TBX5, MED6, CCDC125, PALS2, FERMT2, SLC16A1, TBC1D22B, ZNF207, SLC15A3, UBE2V2, DPF2, ACD, ETS1, ANKHD1, PRKCA, IPO8, UBE2E1, NFKBIZ, PNKP, IL2RG, TUBB2B, LCE1F, C1QBP, PLAC8, TP53BP1, MAGEB18, PPP2R3B, ANKRD11, NTAQ1, SHC3, NFRKB, CGB5, ELF1, SS18L1, TNFSF9, SPRY2, PARP1, FANCI, PHGDH, ACTG1, SRF, STAT3, KIR2DL3, TACC3, FOXK2, HDDC3, ELF3, TFAP2A, TUBA3C, PLSCR1, PRKN, CAD, ANAPC11, CCNE1, ANKRD46, SCYL1, SRPK2, NUFIP2, GNG13, KIR2DS4, SULT1E1, UBE2H, CSNK1E, IRF8, CRCT1, MAP1LC3B, RCOR1, ACAT1, SHARPIN, BRIP1, CCDC102B, INTS4, KRTAP9-3, RAD17, CHEK1, SFPQ, HMGB1, SH3KBP1, ZAP70, TEAD4, ATP2A2, DISC1, ZNF677, GPANK1, CD247, USP7, EIF3F, TCAP, PTGDR, RNF8, MCM6, IL17RA, ATF6B, KRT18, KRTAP10-9, CASP4, MAD2L1BP, LTA, BLTP1, CTAG2, TRIM42, MAVS, TNF, GRB14, GAPDH, EVI2A, EGLN2, LCE2A, ZBTB25, PRKAG1, TRAF5, AR, UBE2V1, UBE2I, PTPN22, NFE2L2, ERG28, TXN2, TGM1, AKT1, STX3, LCE3D, CDH2, RAB40B, MLKL, DDX5, POT1, CEP192, GIT2, RBL2, TRIM27, CYSRT1, CFAP53, OTX1, NACA, CENPV, CHRM3, HLA-C, STAT5A, KIAA0513, ZMAT2, TTC39A, ZNF655, DDIT4L, IKBIP, CTNNB1, CFAP161, S100A9, CHD7, CDH13, CREB1, SUFU, CCND1, PSMB1, USP20, PLD3, KRTAP4-1, NCOA3, GDF9, NCSTN, TRIM28, IRF2, IL16, OGT, ST7, EEF1A2, KIF1B, CDK9, LRR1, NR2E1, GTF2H1, FBXO25, DDOST, UBE2Z, METTL23, PPP4C, RXRA, CEP350, PLK4, NR1H2, PSMD10, BCR, CHMP5, CTNNA1, KIFC3, TAPBP, PLA2G10, ZNF77, NEUROG2, PSMA2, SPRY1, RECQL4, PPP1R27, BBS7, TAP1, RNF123, CDC20, BRD9, RIPK2, PSMC5, CEBPB, SERP1, CRBN, KRTAP5-4, CREBBP, IKZF1, EFNA3, KRT31, CLVS2, CALM1, TCF4, CDIP1, CALCOCO2, MCM9, TSG101, IRGM, IL2RB, JAKMIP1, MSN, STRN4, AP1M1, ZNG1B, ANXA2, CCDC121, PCM1, UBC, PRPF31, MAP3K8, TM7SF2, CEPT1, GH1, ENTR1, SIRPA, CASP12, SLC25A3, WASHC2C, CLP1, CALM2, ZMYND8, HIF1AN, PPIA, DNAJA3, GHR, HLA-B, TBK1, PPARG, CD33, TERF2IP, KRTAP10-11, PSTPIP1, TAF15, COPS5, CSNK1D, SPATA2, SRC, SMARCE1, BRD2, RING1, ANKRD17, USF1, SLC39A7, CARD14, KRTAP19-5, IL17RC, PBX1, KRTAP5-11, NOX4, IGF1R, NDC80, TRPA1, CD53, WAS, SQSTM1, RIPK1, TP63, SPATA4, MOB3C, ATP6V1H, SKP2, ARID5A, ASB3, TIMM50, RPS14, KIR2DS2, YAP1, EFEMP1, PSMB4, IRF3, UBE2W, KRT15, PTEN, RCN2, RUNX1, SHTN1, DDIT3, PIBF1, VPS33B, PHF1, COMMD3-BMI1, RNF169, GABARAPL1, RBM48, DST, CUL1, HDAC9, PFKP, LITAF, VWC2L, CYLD, SLC15A4, IL23R, STAT1, NUDC, SERPINA3, PPP1R12C, MKKS, DGKD, KRT1, PDPK1, RELA, HAP1, TNFRSF13C, EVPL, IFT54, IFNA1, KRTAP9-4, STK32A, MAGOHB, EHHADH, IMPDH2, IFNLR1, CTNND1, XAGE3, GOLGB1, TRAF4, CDC37, CACNA1C, BSG, SEC61A1, RIGI, GOLT1A, LCE3B, IFNL2, ASF1A, CSMD2, ADRB2, USP2, UBE2D2, LENG1, IL21, CYP4F22, CNOT7, TP53BP2, TUFM, SCML2, EPB41L3, CYP21A2, MRPL28, UBE2Q2, CATSPERT, TUBG1, TNFRSF14, INTS3, GMPS, SPRED2, ADNP, TOP2A, SHC1, PPME1, NPSR1, TMEM86B, RBBP4, BCL10, UBE2S, SPTBN1, RNF38, TMEM242, LCE2B, RPP14, NOTCH1, RABAC1, ALDH2, OTULIN, GTF2B, IFNL1, LCE3E, XRCC6, RPS6KA5, TRIP4, CPNE6, KRTAP3-1, PLS3, DYNLL1, FUS, CHMP4B, CDKN1A, SIAH1, DUT, MAGEA1, NLRP2, NCOR1, SPTA1, SH2B2, BRCA1, MYD88, KDM1A, MARF1, TUBB4A, RINT1, CNOT12, RIF1, LTA4H, NECTIN2, SMAD5, TRAF1, HSPB1, RECQL5, PRKDC, UNK, LCE1D, ESR1, UBQLN1, GID8, PRMT5, TNRC6B, ADD1, MMP1, PTPN1, HSPA5, EIF3L, CD40, KRTAP12-4, ERBB2, TSR2, GATA1, CNOT11, FXR1, LCE1B, ZEB1, IRAK4, SF1, KRTAP10-8, WTAP, ADIPOQ, KRTAP10-10, TRIM50, KRTAP17-1, RAD51, CCNG1, DAZAP2, MED17, KLF1, MPHOSPH6, PLEKHM1, CD209, NME7, HSPB8, CD8A, AAGAB, CAMK2A, STAT6, KIR2DS1, KRTAP5-6, CBFB, ABHD17A, SNIP1, EGFR, MAPRE1, DDAH1, BCL11B, EFHC1, ATP1A1, BBS10, NCK1, MYH10, PBRM1, GLI1, DSP, RPL5, SLC25A1, GEMIN2, FLG, HIF1A, S100A8, MCPH1, TRAF3IP2, HOXA1, NLRP12, TNPO2, SPRR3, INCA1, TNFAIP3, LYL1, JUP, PIK3CD, FOSL1, NLRP1, CT55, NEUROD1, ABL1, TMEM140, SLC16A3, LURAP1L, CEP72, TULP3, TRAF3, MYO6, NF1, SEPHS1, LCE4A, ZNHIT1, HLA-A, TMEM14B, ALPI, IL23A, CARM1, NIFK, CCDC57, TRIM54, NEDD4, VCP, CGB8, BRCA2, E2F4, SELENOF, TNFRSF4, MIB2, SMARCC1, BCCIP, MTNR1A, FAM209A, MSH2, RNF139, HSF4, MORF4L2, BAG5, TRIM46, IGSF21, CRK, STK11, TERT, MTPN, TRIP13, ASPH, DZIP3, MORF4L1, ATP5PF, STING1, RARA, NTN4, MAP3K7, MDM4, MEN1, PSMA4, VCAM1, BBS12, GFAP, CHRD, SMARCD1, KAT5, DOCK7, LMNB1, KRTAP6-2, XPNPEP3, MSMO1, PIN1, DDB2, BDNF, CDH1, PLK1, SMARCC2, CCDC112, CYP24A1, YWHAZ, STK16, BMI1, MON2, RSF1, MYEF2, NCF2, MYLK2, LCE1C, YWHAG, CLIC3, PPP1CA, ZBTB9, MAK, LCK, HNRNPD, SLC16A13, MCM3, FBLN1, XRCC2, NEFL, NCOA6, SMURF1, NR4A1, UBQLN4, KRTAP9-2, NXF1, TRPM4, AQP6, REL, YY1, SLC25A4, ZNF648, TMEM65, ARHGAP17, SLC25A6, E2F6, CREB5, B2M, RGS17, IL13RA1, HOMER3, MRPL20, CALM3, RBCK1, CFH, IVL, IRS4, VHL, WDHD1, F2RL1, FLI1, KRTAP10-1, CBX5, MAPK8IP2, TERF1, FANCA, DVL3, THOC3, CDK1, TAX1BP1, KRTAP21-2, SEL1L, MCRS1, CTSD, MED31, BAG3, NFKBIB, WDR5, NR3C1, RPS16, SPPL2A, PMS2, BCL6, KRTAP12-3, AQP1, AURKA, RNF126, MDM2, PRKACA, GLP1R, CSE1L, UBE2D1, NUTF2, NFKB2, KRAS, PPARGC1A, SP1, CRMP1, MAP3K1, MAPK3, RBBP8, AHR, HDAC6, LCE5A, MYH9, RIPK3, ETHE1, SMAD2, EWSR1, HMGA1, BLM, PTPDC1, IRF1, PTPA, TPM3, FAM168A, TNFSF11, PARP2, UNC5CL, CHD4, ATG5, CDC42, PSMD6, APLP2, PABPN1, IKBKE, HSPA4, NFKB1, DPF1, CCL13, IKBKG, SMPD3, FIS1, HTT, WWC1, COMMD1, SUGT1, TTF2, GSTM4, LENG8, PIK3C3, CHUK, MESD, NREP, TSC22D3, SIN3A, FAM161A, RIMBP3, VASN, APP, LCE3A, LZTS1, SLC1A3, GALNT2, KRTAP5-2, KLF5, XAF1, ERCC6, CDX2, NCOA1, TNFRSF9, APBB2, CNOT2, IL13RA2, PML, RUVBL2, EED, KIR3DS1, LELP1, GOT2, PAX7, PTPMT1, AZIN2, UCHL5, NUCKS1, DYNLL2, ZNF512B, GBF1, KRTAP5-9, SDC4, TRIM55, SMAD7, IPO7, FBXW7, PDLIM5, HMGB2, DDB1, CFLAR, CDK2AP2, RAD18, MSH6, BMX, KPNB1, MAP1LC3A, DNAJA1, ACTC1, ARRB2, CTXN3, UBE2L3, DCTN2, HDAC1, BCL7A, KDM6A, SS18, UBL4B, OAZ3, EPPK1, CASP1, FLNA, RPSA, DAPK1, ERBIN, SRSF1, ZHX2, HSPA9, STRA6, TGFB1, MAGEA3, RPL23, TXN, IGFBP6, NFKBIE, FOS, RALBP1, KIR2DS5, ATRX, LCE2D, BRMS1, MAPK14, NKRF, RNF7, NFKBIA, TRAF2, SOX2, SELPLG, GPR37, MIB1, SPI1, MEX3B, IKBKB, TYRO3, IL21R, RB1, TRIM37, MAPK1, HMGA2, NAPSA, ARHGEF12, HGS, KRTAP3-3, PDCD11, TCEANC, RNF4, MT1B, AGR2, RPS27L, IL17RB, MYOG, BRICD5, ZMIZ2, ZC4H2, BRWD1, ACTA1, SPRY3, IL13, H3-4, VPS4A, KRTAP4-11, CHIC2, DPPA4, LSM8, UEVLD, CBL, SETDB1, SPATA1, SMARCA2, PGLYRP3, RANBP9, NAT16, VKORC1, FHL1, HNRNPU, WBP11, CCN3, PSME3, UBE2L6, ATP5F1A, BANP, DDX46, KRTAP4-12, LMO3, TP53, ANXA3, VOPP1, PKN1, NLRC4, PTPN6, KRTAP5-3, GPR35, ZNF471, SSBP2, HTN3, SMAD1, ING1, NONO, DDX1, MAGEA6, HSD17B10, PAFAH1B3, SMARCA4, CDYL, UBE2E2, SPG21, UBN1, CCR4, PRPS1, CIITA, H2BC21, TNIP1, UBE2A, SLC8A1, SLC16A4, COPB1, TRIM41, UBE2E3, FYN, MAD2L2, CDK8, UBE2D3, LCN2, HDAC2, RAD50, LMNA, PIK3R1, PRDM6, TRAIP, S100B, BLNK, TDP2, ATP2A1, ANGPTL4, OPRM1, KRTAP8-1, KRTAP12-2, FANCD2, TOPBP1, ODF1, DLG4, E2F1, OS9, MAP3K3, SERPINB3, PAEP, CLK1, SMARCB1, SMAD3, IRF9, MALT1, KRTAP10-3, KRTAP1-3, OPRL1, LCE3C, KCTD12, LILRB1, PPP2R1A, SIRT6, CMIP, KRTAP4-2, PLCG1, WFS1, SMCP, LOC100653049, PSMD11, SOX4, HSP90AA1, FBXO7, PELI1, SUV39H1, HSPA6, RNF213, XPO5, PPIL2, UBB, CAV1, MMP14, FAM221B, CLU, CSTA, ATM, HPCA, G3BP2, HDAC5, GRB2, GADD45A, KRTAP11-1, TXLNA, TWIST1, ATG16L1, IL2, ITCH, TCP1, CANX, DCTN1, RNF150, ACTB, KRT40, A2M, DGKA, DNMT3L, NGFR, PCNA, MORN3, SMARCAD1, CDH3, NDUFA13, HSPA8, CLTC, MCM8, CNOT6L, RPS18, ACKR5, PMS1, XPOT, POU4F2, HNRNPC, DVL1, ANXA4, CDH8, MAGEH1, BCL7C, MBD3, PLEKHG4, SIN3B, SP110, PIAS2, TNRC6A, TOPORS, TLE1, IL34, DENND2D, LCE1A, SYVN1, KDM5C, CFI, ZBED8, KRTAP9-8, XIAP, PLSCR3, ELAVL1, GANAB, PAXIP1, KRTAP5-7, TRIM47, YBX1, BBS2, STAT2, BTRC, LCE2C, AP1S3, MPG, UBE2D4, SMURF2, BBS9, FTO, SUMO2, IL17A, ERH, KRTAP6-1, MYOCD, JAK2, LGALS3, CNOT4, NCOR2, ZNF420, TAF9, TRADD, SMARCD2, PRMT1, PRR16, SOCS3, MYOD1, SSR4, BBS1, BICRAL, KAZN, KRT34, GMNN, RNF114, RPL38, TRAF6, PCSK5, PRKCD, AKR1B1, CBR1, NBN, ZFP36, DNAJC30, TUBB, BIRC3, ADH6, EZR, SLC2A4, EFEMP2, MT1M, INVS, CDKN2A, SPRR2G, MYC, HEATR6, SPTAN1, RPS3, LMO2, NDUFB7, MAP1LC3C, GRN, CBLB, TPM1, ARID1A, FBXO22, PLSCR4, AIFM1, GOLGA2, ATP4A, LCE1E, HDAC4, MDC1, DCLRE1C, KRTAP3-2, TRIP6, VDR, ECSIT, TTC19, CIB1, MEOX2, GIPC2, ALPP, SARAF, BCL7B, REST, HOOK1, CCT5, TRIM29, UBE2K, COPS6, HSPA1L, CDK2, CSNK1A1L, CFP, TRIM52, HACD3, TAP2, LORICRIN, MAD2L1, MCM10, UBE2O, EZH2, AP3M1, TCF7L2, YIF1A, SSBP4, SSBP3, MYCN, TMEM11, ABCC2, RELB, ULK1, H2AX, MDFI, HDAC3, TMSB4X, CASP8, MLH1, USP4, NOTCH2NLA, RASSF1, TRAF7, RFC1, VWC2, SLC25A11, CATSPER1, TNS4, ITGB3BP, PPIP5K1, PSMA6, PRRG4, PHB1, CIDEB, WFDC1, TUBA3D, TRIM8, HIVEP3, KIR2DL1, ARID2, CDK19, GSTM3, TNFRSF1B, FAM9B, PRNP, GLUL, IL4R, KRTAP4-4, TACSTD2, TERF2, CHRM5, CRACR2B, TPM4, LDOC1, RNF31, TCEANC2, KRTAP19-3, TAB2, KRTAP1-1, PCBD1, TCEA2, CSNK1A1, SIRT2, HMOX1, KPNA2, NOD1, CHFR, PRDX5, KRTAP2-3, SKIL, KRTAP19-7, PSMA1, GABARAPL2, NR4A2, SKAP2, ATAD3A, C3, RNF11, GCN1, JUNB, CHEK2, MAPK10, BAG2, MRTFA, BECN1, GSC2, DCLRE1B, COIL, SYK, ADAM17, RGS20, SLC25A5, EMC2, GUCD1, BIRC2, CDC25A, EGLN1, CAPZB, S100A10, RHPN2, DCAF7, KLF4, FMR1, OPTN, RACK1, RUNX3, ZMYM5, ADAMTSL4, UGGT1, H3C14, SMARCD3, KRTAP2-4, PHF10, SYT6, TNRC6C, PLSCR2, KRTAP1-5, AK5, RBFOX1, PCDHA4, SPHK1, HSP90B1, FHL3, RGS14, DTX2, KRTAP12-1, C1D, CSK, EP300, ARID1B, CCDC150, KIR2DL2, IL36RN, MOB1B, UBL5, PCBP1, KPRP, DBT, NPM1, MXD3, SLC12A8, PDGFRB, OLFM4, BRD7, VIM, DPF3, BYSL, KLK5, PELP1, MAPK6, TRIM63, PLAAT4, TNIP2, KLHL38, RPL13A, CALR, HSD17B14, TSPAN4, NCF1, PAX6, AURKB, ZNF835, COPB2, FZR1, ATF3, HAX1, PPL, SETD7, UBE2U, POLR2A, CD44, KRTAP10-6, CTCF, CEP131, LZTS2, RETREG1, HIRA, TSC1, RPS27, IL2RA, RBPJ, PPP1R13L, TUBA1A, PPP2R1B, GSK3B, PTN, ARRB1, MACO1, PDLIM7, SARS1, KRTAP10-7, MBTPS1, CABIN1, PTPRZ1, CSNK2A1, PPP2R5E, HSF1, KRTAP4-5, NUDT21, RARG, FUCA2, ASH2L, UGDH, NOD2, BATF2, MRE11, CSF1R, SLC1A5, HMMR, TNIP3, ATXN1, H3C1, SERPINB9, BICRA, ZKSCAN4, RBL1, CEBPA, CD14, U2AF2, MCC, FBXW11, NTRK1, BARD1, XPO1, ELOA, TCF7, BTBD2, CGB3, CTPS1, ACTL6A, CLIP3, MTNR1B, BCL3, CD47

Column: DataSheet1.xlsx-Table_S2-Unnamed_2
Genes (1035): MSH6, SLC25A11, NLRP1, SLC25A5, PSMD10, IL23A, IGF1R, FANCA, ANXA3, TLR9, CASP4, KIAA0513, SMARCB1, CBX3, SRF, KRT8, KPNA2, SPATA4, SEPHS1, DNAJA3, SS18L1, ATP1A1, CUL2, CAPZB, SLC16A4, TBK1, B2M, WDR5, RIF1, SPHK1, CAMK2A, PCDHA4, PDLIM7, U2AF1, TFAP4, SURF4, COMMD3, IL4R, CD8A, RPS14, YBX1, DVL1, UBE2E1, RNF150, XRCC6, CCL5, RUNX3, PIN1, NR2C1, TANK, UBE2A, POU6F1, TIMM50, C3, BCL10, EGFR, KIR2DL1, IKBKB, YWHAZ, SQSTM1, KRT1, UEVLD, GAPDH, TRAF3IP2, MYD88, TOPBP1, SERPINB3, TERF1, NR3C1, UGDH, PAPSS1, RIGI, XPO1, CTNNB1, CTNND1, TRA2B, UBQLN1, MAGEB18, NONO, ABCC2, RFXANK, RIPK1, TUFM, ACKR3, SPPL2A, SRSF11, LDHA, ASH2L, CAPZA1, ETS1, TOPORS, PFDN6, IFNB1, XRCC5, C11orf58, BRD4, MMP1, MAGOH, CD14, BIRC3, ATF4, TDP2, CDC25A, CFTR, STAT6, MON2, ING1, BBS1, ZNF512B, MED6, ETHE1, CIITA, ADH6, KLF5, UBE2E3, BCL3, HSPA1A, ATG16L1, TRAF3, COMMD10, ITGA4, SERPINB9, MTPN, ATAD3A, FBXW11, UBE2S, PRKAG1, CASP1, MSH2, MIB1, PAXIP1, UBE2U, RBCK1, SKIL, EGR1, HSPB1, KIR2DL4, EIF3F, RPS18, CLU, PAK5, PHF1, IL36RN, ACD, XPNPEP3, ACTN4, MYB, IL2RG, ZBED8, IL17RA, DGKA, JUND, PCK1, FIS1, GTF3C1, EIF3A, GDF9, CD46, G3BP1, GIPC2, NFATC2, BCL7C, POT1, MED31, PLS3, MAP3K8, ZNF326, NCOR2, SULT1E1, SF1, MYL12A, SETDB1, PPP2R5E, UBE2V2, BLNK, DPF2, CXCL10, ACTA1, SRSF1, CUL4B, SMARCA1, KRAS, IL2RB, HMGB1, CRP, KIR2DL3, HDAC9, CCNG1, PRPF8, A2M, UBE2D3, HMGB2, RABAC1, UIMC1, UBE2W, RNPS1, CHEK2, CPLX1, PRRG4, IL3, CDKN2A, COPB1, TUBB6, IRF4, IKBKE, ICAM1, MYOCD, GNAL, COMMD5, EPB41L3, ABL1, TP53BP1, PPP2R1A, IL21, SUMO1, GRB2, RAD18, HSP90AA1, RCOR1, TOP1, SPRR2G, BLTP1, DSP, TUBA1A, ERCC6, BAG3, ACTC1, CFI, NCOR1, PRMT5, ARID1A, MMS19, SOCS3, REL, UNK, CRK, RPS6KA5, CREB1, SLC1A3, CAD, TRIM8, CBX5, SPTBN1, NFKB1, RAD50, CHMP5, GCN1, RNF114, OS9, LRRC7, ZNG1B, PDPK1, DCLRE1C, FYN, INTS3, PCLAF, MKKS, COMMD4, RAC1, ADD1, CCL2, CSTA, CSE1L, RAC2, CDK1, CBX1, MPG, CDH2, SAP18, CAND1, ARID1B, ETS2, APP, RPS16, DGKD, NFKB2, DEK, IL34, HDAC5, COIL, NUAK1, CCL22, SRGAP3, TERF2IP, VHL, COMMD8, IGSF21, YAP1, FBXO6, IFIT1, NFATC3, PPARG, PPIP5K1, FTO, ANGPTL4, H3C14, RBPJ, PHGDH, HNRNPA1, PHF10, FLG, CEP72, CCL19, PPME1, NBN, CARD14, IL13RA1, ITCH, HNRNPC, FANCI, NCK1, FOXP3, FUS, CRCT1, YWHAQ, RAB40B, DPF3, MDC1, H3C1, PARP1, RFC1, KAT5, SPATA2, SMURF1, SNIP1, CARD9, IL2, UBE2Q2, PAX6, CHD7, CTNNA1, ATXN1, IL1B, SETD7, SMAD2, MLH1, SHARPIN, HEATR6, KIR3DL1, CLTC, KHDRBS1, RNF31, TUBA3D, IVL, SIRT7, CEACAM3, SUV39H1, VCP, ZNRD2, NEUROD1, CDK9, ZFP36, CREM, MBTPS1, CBL, MYLK2, LILRB1, SELPLG, CDKN1A, NLRC4, SMAD1, NDUFB7, HNRNPU, HIF1A, MYOD1, SMPD3, MRPL20, CUL4A, PDHA2, SMARCA5, USP11, GATA3, KPNB1, IL12A, RCN2, ELF1, ILF3, MAPK14, TRIM33, TUBB2B, XPOT, TRIM27, TCF3, SMARCC1, ZC3H18, MDM2, PMS1, SMURF2, STAT2, SLC25A4, TRIM55, RPP14, NHERF1, VOPP1, CYLD, SUPT16H, IRS4, HMGA1, HDAC1, NFATC1, GMNN, HNRNPR, UNC5CL, SMARCA2, HSPA4, USF2, LYL1, CEBPG, IRF2, FN1, MSN, OAS2, ARHGEF7, NREP, ZEB1, MEPCE, ERBB2, ZAP70, PAFAH1B3, MMP2, MATR3, TNIP2, TAF10, MPHOSPH6, RAD21, GLUL, TLE3, KDM6A, HDAC4, MMP9, KLF1, PBX2, TAX1BP1, SLC1A5, MAP3K3, TLE1, TRAF4, UBE2D1, INTS15, CTNND2, GHR, RGS14, SPAG9, UBC, KLF4, COMMD1, NFE2L2, S100A8, PDE8A, ITGB3BP, NCF2, DCLRE1B, USP1, POLR2F, NDRG1, ELAVL1, SSRP1, LCN2, UBE2D2, ACKR4, LTA, IPO8, KRTAP4-12, PML, HSP90B1, ARRB2, DSTN, PPL, KHSRP, TPR, AAMP, RBL1, ANAPC11, OPTN, COPB2, UBB, ACIN1, ATP2A1, PSMA5, ALB, NLRP3, GALNT2, TRAF5, GSTM4, MAPKAP1, TNFRSF4, SMAD5, BLM, TAP1, CDH3, AR, SYVN1, BIRC2, RECQL5, TNFSF9, PSRC1, ERBIN, TCP1, IFI16, TOR1A, MEN1, OLFM4, PLD3, NF1, IL12B, TCF7L2, PAEP, ATP5PF, IRF8, SRSF3, NUCKS1, BBS2, HMGA2, DMWD, WAS, SMARCE1, ZNF677, KAZN, CEBPA, TRIM37, H2AX, TCF7, SIRT1, PRMT1, EEF1A2, SELE, IL13, CREBBP, BTBD2, CMIP, ZMYND8, NSD2, GSK3B, TNFRSF14, RIPK2, HSP90AB1, SPATA2L, PPP1CA, EZH2, ATP5F1A, BCL2A1, FOSL2, PELP1, FLNA, TNIP1, DDOST, BBS4, TNIP3, NR4A2, HSF1, TAP2, NEUROG2, HSPA9, TNFSF11, VDR, AURKB, FOS, BNIP3L, EZR, ANXA4, BCR, MRTFA, SHC1, CRTAM, PCBD1, IRF1, SMCP, CKB, ARRB1, RELA, IRF9, NOP10, GIT2, COMMD7, TNFRSF9, OGA, PALS2, TRAF6, MARK4, WFDC1, VKORC1, TNFAIP3, TRIM52, CARM1, RBL2, TRA2A, GBF1, TSC22D3, SSNA1, MYH9, ATF2, RINT1, LIN7C, KPNA1, NFKBIZ, AK5, THRAP3, CD2AP, UBE2Z, CNKSR2, MCC, NPM1, DBT, CDH1, HSPA1L, PPIL2, ACAP1, ATXN10, YY1, STK11, MYOG, BBS12, DKC1, TUBB4A, STAT1, PDGFRB, LCK, C1orf52, VIM, NR4A1, NCOA6, CASP14, IKBKG, SLC25A3, GATA1, PADI1, TAB2, KRT18, HAX1, TWF2, STRN4, TNF, TAGLN, TFCP2, DDX1, CARD8, AP1S3, SPTA1, USP42, MAPK1, TRAIP, POU2F2, SRSF10, CPNE6, SIN3B, USP53, RARG, RPSA, ACTB, SMARCD2, TAL1, CITED1, EPAS1, KCTD12, H3-3A, VAV1, KPNA4, TNFRSF13C, SMARCAD1, MYO6, VCAM1, CPSF2, IKZF3, PITPNA, FOXN2, PHB1, RPS3, PUF60, BSG, LYZ, TERF2, SP110, STUB1, CDK2, NFKBIA, ILF2, CAPZA2, RIPK3, CCL20, BARD1, EVI2A, CBFB, RB1, AIFM1, EEF2, DVL3, CD40, NCOA3, CDX2, SSBP4, HLA-C, PIK3CD, CXCR4, EFEMP1, HSPA6, MED17, XRCC2, CAMK2D, PSMA4, PTPA, CDYL, JAKMIP1, PIK3R1, XPO5, MAP3K7, CSMD2, GH1, SRRT, MAML1, ACTL6A, KIR3DL3, CALM3, BBS7, IQCB1, LDHB, CDH8, PDCD11, COPS6, RPA1, TTF2, SPTAN1, BID, RNF144A, RNF38, TAF9, HACD3, ISG20, DCTPP1, RNF11, TNFRSF1B, CSF2, ILK, BRD7, IL21R, CTSA, MLKL, DPF1, REST, NAT16, BBS10, PTGS2, CSF1R, CHUK, DST, IL17A, SRSF7, SMARCC2, CHD4, NME7, AHR, AKR1B1, PBX1, PTN, DUT, VTN, HNF4A, CXCL8, IFITM1, DLG4, BAG2, E2F1, CALM1, DDB1, SART1, MAD2L1BP, TBX5, EMC2, DDRGK1, TRAF1, PCNA, KPNA3, SSBP2, ATM, UBE2O, GTF2H1, MYL6, RRM2B, LY96, IMMT, STAT3, UBE2H, RBM39, CDK19, UBE2K, TRIM28, RNF8, UCHL5, TMSB4X, SRC, SIRT3, CD247, MDFI, HNRNPM, NKRF, PLEKHM1, BAG1, DCHS2, ZNF420, STAT4, DHX15, GRB14, HSPA5, IL2RA, LRR1, NACA, TRIP13, TPBG, PEPD, PLSCR1, RELB, CSNK1A1, VPS4A, IFITM3, DDX5, XIAP, ATF7, CD2BP2, RBM48, SIN3A, PPP4C, HSPA8, POU2F1, BABAM1, TP53, WDR77, NPEPPS, SERPINA3, DUOX2, TXN, COMMD6, SMARCD3, TOP2B, HDAC6, BATF2, RUVBL1, BMI1, BTRC, CDIPT, IKZF1, BANP, IL7R, BCCIP, RUNX1, AGER, ADNP, UBE2L6, SUMO2, IL23R, SFPQ, IPO7, IL12RB1, LRRK2, NFKBIB, FOSL1, CHFR, S100A9, PBRM1, COMMD2, EIF4A3, PAN2, SIRT2, CAV1, MCPH1, ARHGEF12, NDUFA13, CFLAR, SRSF5, COPS5, IL6, SLC16A1, IFNGR1, TNRC6B, BRMS1, USF1, PPARD, THOC3, HNRNPF, MAD2L1, BAZ1B, CNDP2, RBBP8, LMNB1, NTRK1, BRWD1, RPL38, U2AF2, PSMB7, POTEI, SEC61A1, SUGT1, TSLP, TCAP, CCNE1, NR1H2, UBE2E2, MSMO1, JUNB, MRE11, NOD2, KAT2A, CCAR2, RBBP4, MAPK10, DDX46, HEXA, BCL6, UTP14A, PRKCD, ARHGAP17, SP3, PARP11, HDAC2, BRCA1, SMAD3, PPP2R2B, ONECUT1, ALDH2, LUC7L3, SKP2, HSPA1B, EGR3, MCM6, HSF4, PSMD11, LORICRIN, LILRB2, JUP, PFDN4, PLCG1, DCUN1D1, TNFRSF1A, SLC25A1, RUVBL2, ATF3, MYEF2, ZMIZ2, SP1, SMARCD1, TRIM46, RANBP3, NUDCD2, NFKBIE, PHB2, MPO, CYP24A1, RARA, CAPNS1, BMX, TRADD, IL4, CUL3, BCL7A, MAVS, MYC, IL13RA2, SLC2A4, ARID2, HGS, CDC42, MVD, CR1, USP13, UBE2D4, APLP2, CEPT1, TNFAIP2, RSF1, CASK, RPS27, SSR4, NCSTN, GADD45A, PABPN1, PFKP, NUBP2, MAPK3, CDK2AP2, HDAC3, BBS9, RXRA, DDX21, ACTG1, DNAJA1, CXCL11, PAX7, PRKDC, CUL5, PADI2, C1QBP, GEMIN2, RPS27L, ATP2A2, SEL1L, TRPA1, SON, FOXK2, ZBTB9, MYH10, COMMD9, CDK8, ERH, POLR2A, MBD3, ELF3, PMS2, ESR1, CEBPB, DDAH1, CRMP1, RBFOX1, AHCY, RPS8, PTPN22, IRF7, NCOA1, CD3E, NOP56, TRAF2, PKN1, IL27, SMARCA4, CLIP3, FANCD2, JUN, NOTCH1, METTL23, TUBB, STAT5A, FHL1, CCL11, RBM14, RPL23, PLK1, EP300, LAGE3
